Gene lists read by software from the paper's tables and supplementary files (Rummagene). Names were converted to human gene symbols, whatever the organism studied; row order is not kept.

Genes (13): E2F1 PCNA EGFR CDK6 CUL3 GAPDH PIK3CA CCND1 CDK4 SKP2 CUL2 CCNE1 CUL1
Column: JPI-76-e70022-s001.docx-1-Target_gene

Paper: PMC11664468
